Gene lists read by software from the paper's tables and supplementary files (Rummagene). Names were converted to human gene symbols, whatever the organism studied; row order is not kept.

Genes (7): CACNA1C, CDKL5, DMD, FKRP, SCN1A, SCN2A, TTN
Column: v1.xml-Table_5-Gene

Paper: PMC13547840
